Source: Rummagene, which extracts columns of genes from supplementary tables. Genes are given as human symbols even where the study used another organism, and not in the table's order.

Genes (18): RPS25 RPS29 RPS21 RPS15 RPS23 RPS26 RPS24 RPS5 RPS28 RPS18 RPS20 RPS13 HTR1E RPS16 RPS27 RPS19 RPS17 FAU
Column: sj-docx-1-ctj-10.1177_17407745231225618.docx-4-S1

Paper: PMC11304639
